Paper: PMC12513493
Source: Rummagene, which extracts columns of genes from supplementary tables. Genes are given as human symbols even where the study used another organism, and not in the table's order.

Column: jciinsight-10-188125-s035.xlsx-S4_scimap_normalisation-markers
Genes (8): ICOS, FOXP3, CD19, CD4, CXCR5, CD8A, CR2, CD27

Column: jciinsight-10-188125-s036.xlsx-sfig1e-marker
Genes (7): CD19, FOXP3, ICOS, CD8A, CR2, CD4, CD27
